Gene lists read by software from the paper's tables and supplementary files (Rummagene). Names were converted to human gene symbols, whatever the organism studied; row order is not kept.

Genes (1432): INF2, PHYH, TMEM245, SACS, ARL2BP, FBLN1, CACNA1C, RS1, DLX3, PRPF8, GFRA4, COL6A3, WFS1, ABCC9, PET100, PCDH15, KY, KMT2E, SPG11, SLC2A10, NDUFS4, TMC1, ARSA, GRXCR1, LCT, CHRNG, HDAC8, GJC2, SEMA4A, NDUFV2, RHBDF1, PNPLA8, DES, NDUFS8, NGF, TIMMDC1, TYR, AIFM1, GEMIN4, MECR, EXOSC3, ERBB3, HPCA, NAGA, PFN1, NEU1, ADGRA3, MTRFR, CNTNAP1, SERPIND1, DYSF, CEP164, NDUFA13, DPF2, FRRS1L, MYZAP, TBX18, CSRNP3, ATPAF2, CSF1R, COL18A1, MTFMT, GLDC, ETFDH, NODAL, CSRP3, PRICKLE1, LEMD2, FDX2, SYNE2, MRM2, PRPF6, DNMT1, NEFL, GJB2, IRS1, EMD, ERCC5, PTRH2, PRPF31, LGI4, MTMR10, AGK, SCN2A, ACP6, ATP5F1A, RHO, ERBB4, LRP1, GLUD2, GALNT12, MFN2, MTMR2, SRA1, GABRG2, STRADA, MEN1, MPV17, MVK, PMP22, ZIC2, MSH6, AGXT, ARID1B, OGFR, MED12, FZD3, FLCN, F10, GAB1, UQCRC2, NDUFA2, VAMP1, CABP4, NRAS, POC5, MT-ND3, GFM2, POMC, SPTAN1, HPS3, GALNT3, TVP23C, DTHD1, RPGR, MTSS2, MITF, TRPM4, LRP2, ACO2, PLA2G6, KCND3, GBA1, ROBO4, GLDN, KCNE1, SLC5A7, TBP, ACYP1, SLC4A1, ALMS1, HSD17B10, MYH9, DGUOK, SBDS, CLDN16, TANGO2, BOLA3, MEF2C, CFAP418, F7, GJB1, NTRK2, SHOC2, TFAM, MLH1, RD3, ADH1C, NSD1, PEX1, MT-CO3, DNAJB2, CIB2, RIMS1, FLNA, COL11A2, NDUFA6, SEMA5A, ULK4, FGD4, NTRK1, SUPT16H, RRAS, KCNJ5, CEP104, SLC7A14, CACNA2D4, PAX8, DEPDC5, ACAD9, DNM2, CR1, COA5, GCK, MYO5A, SLC25A3, PIK3CA, ZFPM2, PON1, UQCRB, HSPB1, BMPR1A, TUBB4A, SCO1, PSMA6, RP1, CNGA3, CRX, IFRD1, AURKA, CPT2, ANKRD11, LIPC, SMAD4, MRPL44, CHD7, ROCK2, SPAG16, KIF1A, AHI1, VPS13C, CASQ2, ENPP1, LRP8, MT-ATP8, IARS2, NR2F1, IFIH1, ALDH5A1, LAMB2, SCN4A, MPO, CRKL, IQCB1, CEL, UQCC2, UNC13C, CLUH, STRC, ISCA2, BBS7, HBB, RAP1GAP2, FAN1, F2, SMC1A, POMT1, TNNT2, TGFB3, TFG, MEFV, SLC25A38, PRKAG2, SCN5A, ACTL7A, COLQ, EYS, GNAO1, KLHL7, C1QTNF9, SATB2, LTBP2, RDH12, GCGR, COX6A1, MAPT, SCO2, SNCAIP, PRCD, MYOZ2, MRPS22, SLC16A2, TBC1D4, SYNGAP1, GHRL, AKT2, ABCC6, NDUFB3, TSFM, JAG1, MYH7, TMEM70, NKX2-1, VRK1, KIAA0586, SAG, APOL1, TTC19, TSEN54, IL6, APC, LZTR1, IMPG2, FANCC, BSCL2, PDZD7, TBC1D24, OTOGL, RAX2, TEKT3, SCN9A, SPAST, COL4A1, PMM2, TSPAN12, TMPO, CDKL5, HARS2, MYBPC1, PTEN, CHRNB2, PRDM9, NHLRC1, PTPRJ, GAD1, NDUFB11, DPM3, PHGDH, TNFRSF13B, GUCA1B, NOTCH3, POLR3A, DNMT3B, CHCHD10, INPP5E, PAK3, HCFC1, CDKAL1, HERC2, DNAAF3, NDUFA10, SMARCA2, NDRG1, RP2, RETREG1, GRM7, FLRT1, ZBTB24, TMEM126B, ZFR, PCDH12, BICD2, OTUD6B, CNGA1, ANO5, NCAPH2, MT-ND5, PCDHB4, SERPINB6, DIAPH1, PON3, CCND1, GDF1, MED25, RBP1, DIXDC1, CHM, COQ8A, KCNQ1, MT-ND6, USP9X, XRCC2, HRAS, PRPS1, ATXN2, PITX2, TECTA, MRPS34, GMPPB, SPTBN2, MYL3, KIF4A, ZNF778, STS, TDRKH, MLLT1, SMAD3, KCND2, CACNA1A, MTM1, RDH11, OTX2, NCF4, ACTN2, POLG2, ATP5F1E, HNF1A, MUTYH, BBS1, OPN1SW, ENTPD1, SLC25A32, TRHR, NEFH, TBX20, TSHR, KIF7, ARID1A, KCNJ8, SIL1, SETBP1, FOXRED1, MT-CO1, COX14, SLC2A4, GFM1, PCDH11X, NTSR1, GABBR2, FBXO38, TMCO1, POU4F3, NIPBL, KIF23, ADAM9, DBH, RAPSN, TYMP, ATM, FPGT-TNNI3K, GUCY2D, KIF5A, GRIA4, PAX3, KMT2D, GPR179, ACTG1, PLD3, EFNB1, FOXG1, GJA8, MT-ND1, IFT140, NPHP3, UPF3B, RAI1, AMPD2, SLC3A1, SDHAF1, NR4A2, AP4M1, PPP1R3A, RDX, DAO, PTPN11, PRKRA, NIPA1, BCL10, KLF11, MGME1, FAS, LRTOMT, FLNC, AIPL1, IFT38, CFAP410, SH3KBP1, F5, GRN, ZNF875, GATA4, APOB, DLD, TBK1, MYH8, USP8, LRP5, POLD1, CLMP, YARS2, CYC1, MSTO1, GPD1L, TNF, LMNA, GNB1, AARS1, TNNT3, ARSI, RPS6KA3, SLC34A1, LRSAM1, SLC30A8, BBS12, ISCA1, GRM6, DDX3X, CCT5, NFU1, ATP6AP2, DNA2, CDH10, RP9, ESPN, RRAS2, NDUFAF6, PRPH2, CASP10, FUS, NDUFA12, WHRN, ITPR1, MATN4, TIRAP, OTUD7A, CYP7B1, SGCG, MAGI3, CHRND, BBIP1, DTNA, PDX1, RDH5, AP5Z1, ARL14EP, ATP5MK, PTPN1, RBM20, PMP2, COL9A3, EP300, PRORP, ELP3, HK1, CTNNA3, PHKA1, DEGS1, VPS35, CDH23, TFR2, SLC25A24, THAP1, TULP1, TSC2, RHOBTB2, CDHR1, KCNJ2, SNTA1, RLBP1, RPGRIP1, SLC25A12, C1QTNF9B, CDH3, COL2A1, SCN11A, MAPK8IP1, LRAT, DHX30, MYH10, RSRC2, GFER, CHRNB4, NOP56, TOP3A, TNNC1, COL6A1, SEPTIN9, NYX, BDNF, NPHP1, RRM2B, IBA57, TFAP2A, EDNRB, SURF1, RGR, FZD4, DHX38, CRYGD, CASR, HMGCS2, SLC25A26, WDR81, RABL2B, MPC1, PCK2, MORC2, SEPSECS, CAPN10, CHN1, CYFIP1, GCH1, CDH12, NSMCE2, CASK, GBA2, MKKS, SLC25A22, RAD54B, RAB28, SLC35F1, ACAT1, TTN, CTNNA1, ELOVL4, HSPB8, SPATA13, ANKLE2, GALC, UQCRQ, CHRNA3, UNC45B, FGF20, NIPA2, SOS1, SMPX, FGFR1, EPHB4, REV3L, TACO1, LSM1, LGALS9, BCL11A, ADGRG2, SCN4B, INPP4A, NR2E3, OPA3, DMPK, EIF2B5, BRAF, HINT1, CACNB4, TXNRD2, DCTN2, CCT7, CIZ1, LMX1A, FTO, ACTC1, AAAS, SCN1A, GSDME, TNFRSF19, PAFAH1B1, FARS2, PRR11, AKAP9, MYO6, SPG7, FTH1, KMT2A, MYH11, ACE, SLC2A2, MYPN, MTO1, PRX, PRKCH, CLCN1, MC4R, SKA2, MT-ATP6, ABITRAM, MMACHC, DSP, TCF4, CALR3, BBS10, SNCA, NDUFA11, ACTB, HSPD1, ILK, PIGQ, PYY, MERTK, ANG, PTPRQ, DRD2, KIF1B, CFAP53, TUFM, GCLC, RNF182, ARG2, DPP6, LAMB1, KIZ, POU3F4, NHERF1, FBN3, LOXL1, WDR45, BCL9, ADGRG6, SMCHD1, ADRB3, PDHA1, MYOC, COL7A1, NPC1, CHRNA7, CEP290, HS3ST3B1, CC2D2A, PI4KA, SDHA, SMARCB1, CACNA1G, MYO3A, PPARG, DDHD2, JUP, ATXN3, PINK1, GATA5, DSG1, DLG3, GCLM, SLMAP, CLU, PLEKHG5, HADHB, OTOG, ERMARD, GAA, SPTLC3, CLN3, KDM6A, RMND1, COA8, MYL2, HESX1, XDH, PYGM, KCNA1, SPR, MSRB3, GAMT, FGF14, PUS1, VPS13B, RBP3, RPE65, PDE6C, TRNP1, MARS1, SLC12A6, RBPJL, HJV, ZEB2, NPSR1, TWNK, PEX6, CRB1, COX4I1, IFT172, CLDN19, TAB2, NDUFS7, USH2A, SMAD6, GUCY1A1, NDUFAF5, MFF, OTOA, F13A1, RALGAPA1, COX8A, TMEM126A, CWC27, SLC12A1, LARGE1, G6PD, ICAM1, TPM1, TRPC6, FGFR3, OTOF, MRE11, ASCC1, ARHGEF18, ACTA1, AMN, OFD1, PIGL, CHRNE, COX6B1, MYL11, FAM111B, HSF4, GYPC, LDLR, A2ML1, LRPPRC, SDC3, MAK, GSK3A, PAX6, SOD1, CHRNA1, IQSEC3, PDGFRL, GAN, BORCS5, SCN3A, CYP26A1, ABHD12, PROM1, HNF1B, PCARE, MT-ND2, MAPK8IP2, TNR, DST, CDH1, ATP5F1D, WDR19, GUCA1A, AFG3L2, USH1C, GAREM2, OXA1L, SOX5, KCNJ13, GCN1, PLAA, BBS4, CELA2A, FGFR2, MT-ND4, NFE2L2, GRIA3, SCNN1A, MT-CYB, ERLIN2, RTN4IP1, UBE3B, CNNM4, RAF1, FASLG, TRIO, ARL6, FAT1, MYOD1, COL4A5, FNIP1, SLC24A1, SLC26A4, SLC7A4, CA4, BAX, TRIM32, CARTPT, NPHP4, EBF3, VPS13D, CERT1, KDM2B, TRPM1, SCN2B, ITGB3, USH1G, WARS2, TRIM37, UQCC3, CACNA1E, CYP26C1, GDAP1, SOX10, IRS2, SBF2, HARS1, TRH, MAP2K2, BRIP1, DARS2, ACAT2, LARS2, ESRRB, MAP3K15, GNAS, PMS2, NDUFB10, CDK5RAP2, FAM135A, NDUFA1, TK2, TGM6, FLVCR1, CYP4V2, HSD17B4, PMPCA, NRXN1, MYCN, RANBP9, CHRNA4, ADSS1, SUCLG2, BUB1, SLC25A10, SVBP, MYH6, REEP1, FAM161A, GRM1, SNRNP200, MILR1, TCF7L2, RIT1, LCA5, MYO15A, PDE6G, METTL16, PQBP1, CHD1L, ARHGEF9, FASTKD2, DRAM2, PRKAB2, DHDDS, NOTCH1, MED13L, TBX1, SLC38A11, ATRX, UNC50, DDOST, STXBP1, TRPM6, ADGRV1, TCIRG1, MID1, LGALS2, UBE4A, HADHA, DYNC1H1, BBS2, DEAF1, COL5A1, ANK2, GBE1, CAPN5, NUS1, DNM1L, FKRP, SLC40A1, ATP2B3, TRMT10C, EGR2, CHD2, NGLY1, SPATA7, APP, TGFBR2, TTC8, RYR1, AP4E1, ZMYND11, YAP1, HAMP, CDC14A, SHANK3, KAT6B, SNX14, SBF1, IMPG1, ZNF626, AKT1, TTLL5, GOLGA6L1, ZWILCH, SLC25A21, BCORL1, IGHMBP2, PSEN1, NDUFAF4, BRCA2, A2M, KIF5C, MLH3, FBXL4, NUP62, KRAS, NDUFAF2, ACTG2, GOT2, PLN, LITAF, FANCI, TTC39A, KIF24, KAT5, MCUR1, KDR, NDUFA9, ATL1, KARS1, RGS9, TMPRSS3, LOXHD1, MMAA, IER3IP1, TMIE, TRPV4, CYP1B1, ECHS1, LCTL, TNK2, COX20, COX15, TH, RP1L1, NEK1, GPSM2, APOE, LTA, TNNI3, RAI2, BFSP2, NEXN, TNFRSF11A, PDE2A, KCNQ4, ARHGEF10, MYH3, RYR3, GJA5, EDAR, MAPK10, GREM1, RETN, TMEM43, KCNV2, EPM2A, NDUFS1, DCC, GATA6, ABCC8, TPM2, CHRNA2, SNAI2, ARMC9, SCN8A, NUP93, NOS3, EFHC1, VARS1, PLA2G2A, NMNAT1, CNTNAP2, BBS5, SZT2, THAP7, PITPNM3, PDLIM3, PRPF3, TLR2, TAF8, ATP6V1B1, NCF2, ROR2, TUB, BCS1L, NEBL, TYROBP, FCGR2A, NDUFV1, AGBL5, OSBPL7, HCN4, FSCN2, OPTN, TALDO1, SLC9A6, GARS1, SETX, WDR37, CYBB, JMJD1C, P2RX6, ATP1A2, OLR1, PTF1A, KCNT1, KCTD7, HTT, CINP, AIFM3, NEUROD1, NALCN, POC1B, VCL, RNF213, SMARCA4, IDH3A, PLAU, TVP23C-CDRT4, ATP7A, FHL2, LIM2, COCH, MYOM1, C1QTNF5, ATXN8, PDE6B, SFTPC, PRG4, MFSD2A, IRX4, ESR1, SH3TC2, SLC1A3, BMPR2, NDUFB9, MECP2, EDN3, GFPT1, GLI2, SGCD, SQSTM1, STIM1, GATM, COA3, PAX4, INSR, PPP2R1A, GFOD1, EFEMP1, TNNI2, AUH, COX6A2, ECEL1, BLTP1, KCNE2, TJP2, CYBA, RCBTB1, TCAP, LAMP2, POLG, LYRM7, LRRK2, PARK7, WWP1, CD36, CACNA1H, MAP2K1, BAG3, ANO3, FLT1, SPART, TCFL5, DSC2, GRHPR, GPHRB, BBS9, SLC38A8, DOK7, ZNF408, P3H2, CSTB, FLT4, HFE, AP4B1, LHFPL5, PDK3, GYG2, AAR2, BUB1B, GPD2, NBN, TRMU, POLE, ACSL4, RNASEH1, CEP250, KMT2B, MYBPC3, RBPJ, TNFRSF1A, TMEM242, CD2AP, RNF216, FIG4, FOXI1, GNAL, CNGB1, DAG1, MAG, LAMC1, UBQLN2, RARS2, AP5B1, NDUFAF8, KIFBP, CTNNAL1, TARDBP, CP, TBC1D7, NKX2-5, HGSNAT, IGF2BP2, PODXL, NOL7, ALS2, TTC21B, PRPF4, CATSPER2, AGRP, SLC2A1, DLGAP1, MKS1, TP53, COX10, PRICKLE2, MLC1, PNPLA6, MTNR1B, NR0B2, MIP, CHKB, MYH14, WNK1, PHACTR1, ACR, PALB2, WDR62, RALGAPB, PKP2, SUCLA2, LAMA2, SDHD, SOX3, ATP8A2, HNF4A, NOMO3, VSX2, CLRN1, NRXN2, SERAC1, CTDP1, ATP1A3, FANCE, PRDM16, AGRN, MYLK, DNAJC19, CEACAM16, BARD1, GABRA1, KIF1C, SLC35A1, TMEM63A, NDUFAF3, DHX34, ZFYVE26, CAMK2B, TUBGCP5, AQP7, SYNE1, NDUFAF1, MFSD8, COL1A1, REEP6, CNGB3, KCNJ10, VTI1B, NUBPL, KCNH2, PRODH, VCAN, CLCN2, SMARCAL1, DQX1, WRN, NEDD4L, HMGA1, SOS2, ZNF513, ELP1, COL4A2, GRIN2B, CACNB2, ATOH7, IMPDH1, ELN, NEB, CARD10, NDUFS3, POGZ, MAT1A, RAB7A, CACNA2D1, SUCLG1, RPGRIP1L, ZFYVE16, DLC1, NRL, ERCC8, DNAJC13, CPA6, TRIM28, PIEZO2, FBXO11, CEP55, MT-CO2, OAT, MIPEP, CERKL, EARS2, SCAPER, PRDM13, CHAT, ANKRD1, MPZ, KLF12, AMACR, MCC, PIK3AP1, IDH3B, DCTN1, OPA1, FCGR2B, STK38, PDE6A, KIAA1549, LEPR, SNAP29, TBX5, TBX3, FRMD7, DYRK1A, PTPN12, GNAT2, PSEN2, DSG2, SLC25A46, INS-IGF2, RBM10, TIMP3, SYNE4, TF, MRPS16, TMEM67, PJVK, GLI3, FBLN5, TTR, CRYBG1, C19orf12, DGCR6, WDR73, ASAH1, SPTLC1, SGSH, ACTA2, DMD, KIF11, CHEK2, TFAP2B, CACNA1F, MARVELD2, CRYAB, ODC1, GNAT1, TCF20, TNNI3K, UCP3, PAX2, PCDH19, ALG13, PPOX, NDUFB8, CTF1, EMC1, PANK2, ABCA4, NOS2, ELAC2, NDUFS6, MT-ND4L, SLC25A42, FMO5, JPH2, EYA4, KCNJ11, ZDHHC14, USP18, BEST1, QARS1, MYO7A, AXIN2, RYR2, MRGBP, DPY19L1, ASPM, ADAMTS18, BCOR, COL6A2, SIRT5, WDR48, DNM1, MSH2, FBN1, YARS1, LDB3, PMPCB, NPHS1, SETD1B, NPC2, CAPN3, PRMT7, TOPORS, CISH, NDUFS2, COL11A1, GP1BA, CDRT4, MFRP, INS, WDR36, DNAH7, EYA1, SPTLC2, TOR1A, AARS2, QRSL1, FLG, CEP78, ACADVL, SLC25A4, VCP, RBP4, PSAP, CTNNB1, CUBN, ROM1, RET, LAMA4, TPM3, COBLL1, GIPC3, CBL, PRPH, UQCRFS1, TNNT1, CRELD1, DNAJB5, ARF1, KLF13
Column: 41598_2021_3249_MOESM4_ESM.txt--Gene
Caption: “Aliases & Classifications and Variations” in batches from the MalaCards database (see Supplementary material **3**)  Supplementary Information 4

Paper: PMC8668972
